Paper: PMC8072392
Gene lists read by software from the paper's tables and supplementary files (Rummagene). Names were converted to human gene symbols, whatever the organism studied; row order is not kept.

Column: fneur-12-660087.nxml--Receptor_or_protein
Caption: ACE2 (28, 71) and TMPRSS2 (72) receptors and probably via binding to other receptors (**Table 1**)  Receptors or proteins related to SARS-CoV-2 infection in the nervous systemACE2TMPRSS2DPP4TLR4ATR1ITGB1CatB and CatLNLRP3
Genes (6): TMPRSS2, TLR4, ACE2, NLRP3, DPP4, ITGB1
